Gene lists read by software from the paper's tables and supplementary files (Rummagene). Names were converted to human gene symbols, whatever the organism studied; row order is not kept.

Genes (5): CCN1 CCN2 DDIT3 GAPDH XBP1
Column: pnas.2400569121.sapp.pdf-0-Gene

Paper: PMC11260150
